Gene lists read by software from the paper's tables and supplementary files (Rummagene). Names were converted to human gene symbols, whatever the organism studied; row order is not kept.

Genes (100): CXCL14, LRRC15, LEPR, ADA, IRX5, PDLIM7, AEBP1, THY1, UBQLN2, ANGPTL1, RABGEF1, CFD, ELN, CGNL1, DDR2, SLIT3, COL6A2, MAMDC2, GSN, CUL4B, PXN, ABL1, CNTN1, PCM1, C1S, SETD7, CERCAM, PODN, HMCN1, TIMP2, MMP2, FBLN1, TNFSF13, LPAR6, AOX1, SLPI, COL3A1, LOX, IFIT1, DCN, KHNYN, DPP4, DPT, OLFML3, OCRL, PDK4, MS4A4A, MGP, SFRP2, TASOR, EPS8L2, CTHRC1, COL1A2, ADAM33, SPARC, FSTL1, CORIN, SSC5D, ADAMTS2, ABI3BP, CD68, OSR2, LPAR1, CP, TTC14, DCLK1, POGLUT3, MFAP5, ARHGEF26, MATN4, ADGRA2, C1QB, SLC75A1, CFH, IGFBP5, ARNT, MEGF6, C1QTNF3, PI16, LMOD1, OGN, COL1A1, CNTFR, IGSF10, OLFML2B, CCDC80, NR3C1, FBLN5, FBN1, MAP1B, CMTM3, C14orf132, COL6A1, SMAD4, PRRC1, MICA, EMILIN1, REV3L, THBS2, CD163
Column: PATH-265-274-s002.docx-3-Cluster_0

Genes (100): NDUFV2, TF, HMGCR, ACSL1, GAL, COX7B, RPS26, ELOVL5, THRSP, ELOVL4, TECR, NDUFS5, MGST1, MUC1, PM20D1, DHCR24, EBP, COX5A, FA2H, ALOX15B, SLC25A6, PHB2, ABHD5, CHI3L1, FADS2, SEC14L6, KRT17, CTSV, ALDH3B2, CALR, C1orf122, TRIM29, RPL27, TXN, ACOT1, CALML3, ENO1, PRDX2, ECH1, FDFT1, ACAA2, GPT2, ELOVL3, DGAT2, CRAT, BBLN, RPS5, TKT, ME1, TUFM, CYB5A, ACADVL, AWAT2, HIBCH, ELOVL1, PGRMC2, RDH11, FDPS, APOC1, BCAT2, TMEM254, GPD1, PRXL2A, FADS1, KRT79, ADTRP, BRI3BP, ATP5MC3, TM7SF2, CIDEA, PPDPF, CHCHD10, INSIG1, UBIAD1, HMGCS1, ACOT2, APMAP, SOAT1, ACSBG1, CSTB, NSDHL, ATP6V0C, TMEM45A, DGAT2L6, NDUFC2, HSD11B1, DHCR7, TMBIM6, SDC1, RTN4, PGK1, PSAPL1, COX4I1, ACO1, AGPAT3, COX7C, SRD5A1, FAR2, FASN, MSMO1
Column: PATH-265-274-s002.docx-3-Cluster_1

Genes (98): SYNE2, CA12, MYL12B, RPL19, TMSB4X, HLA-A, APCDD1, DEGS1, LY6D, SRSF5, HMGB1, KTN1, RPLP2, HLA-E, TYRP1, RPL23A, DSG1, MORF4L1, GAPDH, HLA-DRB1, DSP, RPS19, LGMN, RACK1, RHOA, S100A16, HSPB1, PMEL, CTSC, HLA-DPA1, GPNMB, SLC38A2, RPL27A, HOPX, RPL11, TXNIP, KRTDAP, GLTP, AQP3, RPS27A, PPIA, TOP2A, SFN, DMKN, MAF, RPS12, DST, PDCD4, RPLP0, CD63, HLA-C, LYZ, RPL38, GSTP1, TYR, POSTN, KRT2, RPS3, RPL7A, PLP2, KRT14, KRT5, DCT, DSC3, KRT15, PKP1, KLF5, RPL39, KRT1, HLA-DQB1, TUBA1B, HLA-B, CXCL14, MT2A, CCL27, EIF5B, ATP1B3, CD44, IFI6, KRT10, FLG2, CD81, RPS4X, FGFR3, HLA-DRA, RPL21, CRIP1, PTMA, CENPP, VIM, PERP, CD74, TMSB10, CAST, COL17A1, MLANA, QPCT, B2M
Column: PATH-265-274-s002.docx-3-Cluster_2

Genes (95): OAZ1, MT-ATP6, NCALD, SNRNP70, MT-CO2, PAFAH1B2, SOD2, SLC12A2, ITPR2, KRT7, ITGB1, PLPP2, SESN3, GAPDH, SAT1, AZGP1, MT-ND4, MT-CO1, DDX39B, CLIC4, ASAH1, MUCL1, FUS, MAPK1, MUC7, ACSBG1, MT-ND5, CCDC47, MT-ND1, MFAP4, MT-ND3, CAB39, SERINC2, RPL10A, ATP6V1B1, TMEM123, ATP1B1, HSPG2, FRZB, PIEZO1, YIPF4, ATP1B3, NUCB2, UQCRB, MYH11, QRICH1, CALM2, MPRIP, TXNIP, TIMP3, TFCP2L1, HIF1A, AKR1C1, GLS, SCGB1D2, SERBP1, ITGA6, RNASE4, MELTF, ANXA1, DBI, CD164, MYADM, MT-ATP8, MT-ND2, A2M, ZMPSTE24, DCD, DSTN, MYL9, MT-CO3, AQP5, ATP1A1, P4HB, MT-CYB, ACTA2, SFRP1, APP, NDRG1, SDC4, ACTG2, TAGLN, PYGB, COX5B, SCGB2A2, MT-ND4L, KRT6B, CA6, PIP, CD59, CD44, ZG16B, NDRG2, RPS25, CALU
Column: PATH-265-274-s002.docx-3-Cluster_3

Genes (99): LCE2B, JUP, DEGS1, EVPL, GJA1, SBSN, DCN, GLTP, AZGP1, EEF1B2, MAF, SFRP2, PMEL, LY6D, SYT8, ASPRV1, B2M, FLG, DSP, ALOX12B, NCCRP1, PERP, KRT1, NSG1, CSTA, FABP5, LYPD3, LCE2A, LCE1C, SPRR2G, ANXA9, LYZ, KRT2, KLF5, PKP1, SLURP2, COL1A2, KRT10, KLK11, AQP3, H1-5, TRIM29, CDSN, CRCT1, HOPX, HSPB1, IL36RN, PIP, LCE1D, SPRR5, DMKN, CNFN, KRT15, COL1A1, DCD, SULT2B1, KPLCE, C19orf33, CST6, DSC3, IGFBP5, KRT5, COL17A1, ALDH3A2, WFDC12, FBLN1, LCE2C, KLK5, ITM2B, PSORS1C2, CD44, CASP14, LAMTOR4, VIM, DBI, LCE1A, POF1B, BLMH, DSG1, DSC1, TYRP1, CALML5, MMP2, KRTDAP, FLG2, KPRP, LCE5A, SLURP1, COL3A1, KRT14, SCGB1D2, MUCL1, SCEL, SPARC, KRT80, LCE1B, WFDC5, CXCL14, CTNNBIP1
Column: PATH-265-274-s002.docx-4-Cluster_0

Genes (100): FABP7, MOGAT1, CLMP, EBP, PNPLA5, MVD, C1orf122, GK5, SOAT1, PLIN4, MGST1, ACAA1, FBP1, LY6E, ZNF117, KRT79, PNPLA3, TMEM91, GPT, G6PD, FDPS, ELOVL5, THRSP, TMBIM6, PLIN5, DDIT4, ACLY, CHI3L1, ME1, AGPAT3, ACAT2, AKR1A1, HSD11B1, DGAT2L6, FADS1, DHCR7, CLSTN3, RDH11, CRAT, PPARG, DGAT2, CSTB, ACSBG1, PRXL2A, GPD1, ACO1, UBIAD1, ERV3-1, PDZK1, CYP4F8, APOC1, PLIN2, APOE, TMEM97, ACAA2, HSD3B1, IRX6, FKBP5, AADACL3, TKT, CHP1, TF, UQCRQ, MUC1, HILPDA, ACADM, DHCR24, ALDH3B2, SRD5A1, ECH1, CYB5A, ADTRP, OAZ1, FASN, SEC14L6, FAR2, BCAT2, MSMO1, GPX3, PGRMC1, PMVK, ACADVL, FADS2, PECR, NTAN1, ACSL1, FA2H, MECR, DHRS9, PM20D1, ELOVL3, AWAT2, INSIG1, RTN4, BRI3BP, TLCD4, AACS, GAL, ACOT1, CIDEA
Column: PATH-265-274-s002.docx-4-Cluster_1

Genes (100): COL5A1, CARD8, IFITM3, PI16, C1R, MMP2, SOD3, ABCA1, CTSK, LCE5A, MAMDC2, NFATC4, COL6A1, KCTD12, FBLN2, COL5A2, DAB2, SELENOM, FGL2, CD14, CTSC, TIMP1, HLA-DMB, VIM, AXIN2, SPARC, FBLN1, PLPP3, IGFBP4, SFRP2, CMTM3, PODN, FCGRT, COL1A1, B2M, LCE6A, SVEP1, HLA-DPB1, FOS, MYADM, SYNE1, F13A1, HLA-DRA, LAPTM5, TGFBI, CCN5, TYROBP, COL1A2, FTH1, IFI16, WNT4, DCN, HLA-DMA, COL3A1, IL32, FTL, AQP1, S100A6, CTHRC1, ZEB2, ANGPTL2, TSPAN4, THBS2, TIMP2, PDGFRB, NBL1, BGN, TMSB4X, CCDC80, SLIT3, CST3, POSTN, TWIST2, TNXB, FN1, HLA-A, LAMA4, CORIN, RNASE1, CCL19, CXCL14, COL18A1, FBN1, COL6A3, HLA-DPA1, MPEG1, COL6A2, CFH, LRP1, DNM1, FSTL1, CD99, DPT, CIITA, CD276, S100A4, TRIM22, ADGRA2, C1S, CD74
Column: PATH-265-274-s002.docx-4-Cluster_2

Genes (100): FTL, CTSK, CCDC80, IGFBP5, CD81, CERCAM, COL6A2, ADGRA2, APOD, VIM, FCGRT, PAM, PMP22, CTHRC1, FBN1, CD99, FBLN2, COL6A1, CCL14, COL5A2, TMSB4X, CXCL12, ADIRF, SLC29A1, DNM1, SPARC, PODN, IFITM2, TNXB, SLPI, IGFBP4, AHNAK, FBLN1, MYADM, COL6A3, MGP, CFH, C1R, PLPP3, CFD, LCE1C, ECM1, AEBP1, S100A6, FGL2, LGALS1, CLEC3B, FGFR1, MFAP4, CCN5, FKBP9, FN1, TWIST2, LAMC1, PDGFRB, MXRA8, ANXA11, S100A10, SVEP1, FTH1, ZEB2, GAS1, C1S, CXCL14, DCN, SFRP2, FSTL1, RNASE1, GSN, CAVIN1, TIMP2, MAP1B, S100A4, THBS2, COL3A1, SRSF11, CORIN, LRP1, COL1A1, LPAR1, LUM, CST3, PCOLCE, CCL21, TPSB2, COL1A2, HTRA1, DPYSL2, SLIT3, TIMP1, CD63, COL5A1, IGFBP7, PI16, PRRX1, SELENOP, MMP2, CYBRD1, SERPING1, DCD
Column: PATH-265-274-s002.docx-4-Cluster_3

Genes (98): TTYH3, H3C10, H3C4, MFSD12, H2AC21, AQP3, H2AX, H2AC11, TYR, H4C8, PTPRZ1, KCNAB2, MT2A, SNCA, H4C5, LSP1, MLPH, PCDH7, EMP1, MYO5A, TOP2A, PSMB8, NUSAP1, OSTM1, KRT14, ALDH3A1, SLC24A5, ZWINT, H2AC8, TFAP2B, TP63, CLEC2B, TNNT1, H3C1, PCLAF, CDK1, NSG1, H2BC15, CBR1, H3C8, H4C3, CDH3, H2BC3, CAPN3, PLP2, TROAP, SLC7A1, KRT5, LAMB4, HDAC11, ASS1, CYB561A3, QPCT, DDB2, CXCL14, POSTN, APCDD1, FERMT1, NCAPD2, H1-5, H4C2, SYT8, TPX2, MT1E, GSTP1, KRT15, POU3F1, H2AC13, SNAI2, H2BC17, DEK, H2AC7, WNT4, SLC6A9, S100A2, TYRP1, H1-4, MLANA, MCM7, COL17A1, CENPU, KIT, UBE2C, HELLS, PRC1, TNFRSF19, KPNA2, INCENP, FGFR3, COL7A1, CBX5, H4C1, MCM3, H3C11, H4C4, DST, PMEL, TRPM1
Column: PATH-265-274-s002.docx-4-Cluster_4

Genes (100): IGFBP7, RNASE1, ZYX, CTSC, ROCK1, EFHD2, IFITM2, WIPF1, LIMS2, DAB2, IFITM3, NTRK2, PPP1R18, HLA-E, KCTD12, PTMS, SEPTIN2, PML, MFGE8, HLA-DMA, CCL19, ACTB, C3, TBC1D2B, ZFP36L2, MAP3K11, MRTFB, TMSB4X, FXYD5, CLU, QKI, ECE1, DDX39B, SORBS3, ITM2A, HLA-DRA, GDI1, EZH1, C8orf33, S100A6, FXYD6, PTGDS, AHR, MOB3B, S100A4, GLUL, ABCA8, HLA-F, EHBP1, CIITA, ZNF217, TXNIP, EID1, PECAM1, CXCL12, MPEG1, TPM2, PLXND1, CCL14, CCN2, HSPG2, CD74, TRIM47, A2M, MXRA7, TAGLN, TPSB2, RNF213, VIM, FLOT1, B2M, MYL9, SPARCL1, TGFB1, HLA-DMB, FLNA, NPDC1, HLA-DPB1, IL32, COTL1, PNRC1, CARD8, AQP1, TCF4, BCAM, PPP1R12B, NRP1, PHLDB1, FGL2, TGFBR2, LAPTM5, TNS2, ACTA2, TACC1, FCGRT, PLVAP, HLA-DPA1, PTK2, MYO15B, CAVIN3
Column: PATH-265-274-s002.docx-4-Cluster_5

Genes (100): PIP, CGNL1, TNS4, SH3BGRL2, CTNNB1, DDR1, MTUS1, PYGB, TP53INP2, TBC1D8, PPP1CB, AKR1C1, IVNS1ABP, SH3BP4, SFRP1, NNT, DUSP4, RUNX1, TPM2, PPP1R1B, MATN2, PPARGC1A, GOT2, SCGB1D2, ENO1, PRDX3, ITGB8, NDRG2, PDCD4, THBS1, CYSTM1, CAPN2, GLS, SLC1A5, COQ9, UQCRB, TC2N, SOD2, GABARAPL1, NCALD, ZKSCAN1, SOX9, CHCHD10, KRT7, SAT1, ITPR2, SDC4, TIMP3, HACD3, ATP1B1, TLE5, SGK1, AQP5, SLC25A4, GOT1, RABEP1, NHERF2, DNAJC10, TPD52L1, ANKRD9, SLC12A2, PLA2R1, TLE2, PDLIM4, SEMA3C, SLC25A12, SESN3, BHLHE40, ATP5F1B, NDFIP1, VIPR1, ACSL3, MELTF, HIF1A, SLC12A7, TRPS1, ATP6V0A4, DCD, SLC26A2, ATP1A1, PALMD, TFCP2L1, HES4, SCGB2A2, ATP2A3, ATL2, CKB, KRT18, XBP1, SLC39A8, APP, CRACR2B, PHF1, TRIM2, GABRP, SPIRE1, KRT8, AFMID, EPB41L4B, FBXO44
Column: PATH-265-274-s002.docx-4-Cluster_6

Genes (99): CYSRT1, ABCA12, SULT2B1, SEMA4D, ALOX12B, TET3, EREG, TUBA4A, HSPB1, LY6G6C, METRNL, PPP1R14C, SEPTIN8, CLDN1, ARG1, LGALSL, DSC1, NLRP10, NECTIN4, MYH14, KLK8, KRT78, BNIPL, RORA, KLK7, ADGRF4, CGN, RNF225, SLURP2, KRTDAP, ANO8, KRT2, PERP, KRT10, HOPX, IVL, TACSTD2, AADACL2, GLTP, WFDC5, PTGS1, BICDL2, BPIFC, SERPINA12, RAET1E, SERPINB5, PLEKHN1, CTNNBIP1, SH3RF2, PTGER3, TPRG1, BLMH, RDH12, EPPK1, ZNF750, EPHX3, GAN, SBSN, KLK11, ATP13A4, TMEM86A, GRHL3, GP1BB, KLF4, CALML5, KLK9, JUP, DSG1, CSTA, CSNK2A2, THEM5, BSPRY, CLIC3, CNFN, CARD14, DMKN, LIPN, SERPINB12, FABP5, IL36RN, TGM3, NIPAL1, POF1B, ANXA9, SERPINB8, LYPD3, PKP3, PPL, NCCRP1, SCEL, CASP14, SQLE, SEPTIN5, MAL2, ALOXE3, SLURP1, SDR16C5, RAB11A, SDR9C7
Column: PATH-265-274-s002.docx-4-Cluster_7

Genes (100): BNIP3L, S100A8, CREG1, KRT80, QSOX1, ZFAND5, PARD6B, ATG9B, SHF, MNMIP1, ENDOU, GJB2, WIPI2, NPC1, JMY, ABTB2, ACP3, HMOX1, PLA2G4B, FBXO32, HK2, USP38, OCLN, PPIF, CRABP2, TMPRSS11E, CST6, TMEM40, ARRDC4, ASPRV1, TRPV3, SMPD3, CA6, ARLN, WASL, RASAL1, USP2, KRT6B, KLK6, CRCT1, ADGRL3, IER3, GJB3, CSTB, JUNB, KLK5, S100A9, FOXO3, CTSB, COXFA4L3, GRHL1, ERO1A, RND3, SLC31A1, ACP7, EHF, EGLN3, KLK10, PRSS8, SERPINA3, ATP12A, LCN2, SQOR, PRDM1, SPINK5, PLK3, CPA4, SPRR2A, DNASE1L2, SLC15A1, EGR2, LRP10, GSDMA, CARD18, LIPK, TACSTD2, FOXC1, SPNS2, PSAPL1, PRSS22, UNC5B, TOB1, CITED2, FAXDC2, SEMA3D, BCL2L1, BCR, ATP6V1C2, CLTB, H1-0, SPRR1B, MXD1, PLA2G2F, YWHAQ, KLK7, CRYAB, CDA, SPRR4, TMEM45A, CTSV
Column: PATH-265-274-s002.docx-4-Cluster_8

Genes (99): MT-CYB, CTSK, HLA-E, GSN, MGST1, DDX17, MT-ND3, RPL27, TMSB10, DCD, ACTB, TMSB4X, TXNIP, RACK1, ITM2B, HLA-DPA1, CD99, S100A6, RPS20, RPL7, CD63, RPL13A, RPL12, PSAP, RNASE1, MGP, ACSL1, COL1A2, FASN, C1R, TIMP2, COL6A2, CXCL14, RPS12, FTH1, LGALS3, MT-ND2, IGFBP5, COL1A1, HLA-B, HLA-DRB1, APOE, RPL23, HLA-DQB1, GNAS, CTSB, GPNMB, RPS13, B2M, SELENOP, RPL11, RPLP0, LAPTM4A, TMEM59, C1S, VIM, MT-ATP6, MT-ND4, SFRP2, AHNAK, COL6A1, APCDD1, RPL26, ANXA2, COL3A1, FADS2, MT-CO3, RPS27A, CD74, CXCL12, FTL, MMP2, RPS17, RPL3, CCN5, EIF1, CD44, APOD, KRT6B, DCN, FBLN1, RPL15, CD81, SLC25A3, CST3, RPLP2, RPS19, RPL35, GAL, MT-CO1, SPARC, HLA-DRA, MT-ND1, LAMP1, CCDC80, CFD, FSTL1, RPL10, IGFBP7
Column: PATH-265-274-s002.docx-5-Cluster_0

Genes (97): RPL22, RPL18, RPL14, KRT5, OAZ1, TPT1, PERP, H3-3A, ATP5F1B, LY6D, HSP90AB1, SLC25A5, ACTB, GSTP1, S100A2, PTMA, LGALS7B, FADS2, HSPB1, RPL30, GAPDH, EEF1A1, RPS7, RHOA, MT-ND5, RPL10A, KRT1, RPS19, ACSL1, KRT10, TUBA1B, RPL8, RPL35, RPS5, MT-CO2, RPL19, RPS21, DSP, KRT14, RPS14, AQP3, TUBB, RPSA, RPS2, MT-CYB, IFI6, CTSD, RPS11, AHNAK, PMEL, PKM, DCT, HMGB1, GRN, RACK1, LDHA, RPS23, RPS25, KRT2, APOE, PKP1, RPL38, HNRNPA1, S100A10, HLA-C, RPL5, RPL4, APCDD1, FLG2, NACA, RPL17, TRIM29, CALML3, DST, ATP5F1A, RPS18, YWHAZ, COL17A1, KRT17, BTF3, ACTG1, RPS28, RPS15, RPL24, EEF1G, RPL36A, RPL35A, SFN, RPL34, TYRP1, UBB, SDC1, MUCL1, RPS8, MLANA, KRT15, CD9
Column: PATH-265-274-s002.docx-5-Cluster_1

Genes (95): JUP, DMKN, IFI6, RPS8, RPS27, LYPD3, COX6C, RPL31, RPL4, RPS29, KRT1, EIF4H, RPL8, PPIA, RPL6, CALML3, RPL7A, HSPB1, BTF3, DSG1, RPSA, MYL12B, MSMO1, SFN, RPL38, RPS15, TRIM29, GJA1, DSP, RPS24, COX7C, UBC, RPS21, ATP1B3, UBA52, RPL36, LGALS7B, S100A2, RPL10A, RPL22, RPS3A, RBM3, HNRNPA1, RPS9, OAZ1, RPL18A, YWHAZ, DST, KRT2, RPL37A, CD9, ATP5F1A, RPL13, RPS15A, NACA, DSC3, RPL21, HNRNPA2B1, RPS14, MUCL1, RPL37, RPL28, KRT5, TMBIM6, RPS16, RPL11, PABPC1, TUBA1B, DEGS1, KRTDAP, TUBB, SCGB2A2, RPL23A, RPS4X, MT-ND5, RPL36A, LY6D, PTMA, PERP, RPS7, PKP1, RPL9, KRT10, RPS5, COXFA4, RPL3, GSTP1, SBSN, KRT17, EIF4G2, SLC25A5, RPL39, LGALS3, AQP3, S100A11
Column: PATH-265-274-s002.docx-5-Cluster_2

Genes (99): MRC2, HSPG2, SPRR2G, AQP1, CPE, DPT, C1S, SERPINF1, KRT10, CYB5R3, CLEC3B, RNASE1, PM20D1, NFIB, FKBP9, FN1, BGN, AEBP1, KRTDAP, CXCL12, PODN, LRP1, FBLN1, S100A8, DCN, MMP2, KRT14, CFD, KRT15, APOD, PI16, FSTL1, FADS2, MFAP4, AZGP1, C1R, ELN, AHNAK, SBSN, MGP, S100A9, DCD, COL16A1, SOD3, ABCA8, CD99, KRT2, COL6A1, KRT5, EEF2, CTSK, S100A6, GAS1, TNXB, FBLN2, COL3A1, CALML5, COL1A1, ADIRF, CXCL14, HTRA1, COL6A2, PCOLCE, CFH, DMKN, KRT1, LUM, SFRP2, FBN1, FBLN5, HOPX, PDGFRB, THBS2, CST6, SELENOP, SVEP1, TIMP3, IGFBP5, LCE1C, GAS6, COL12A1, TPSB2, FLG2, CCN5, SLIT3, DSG1, MEGF6, CYBRD1, CAVIN1, MUCL1, CCDC80, COL1A2, DSP, GSN, SPARC, APP, FLG, CD81, PERP
Column: PATH-265-274-s002.docx-6-Cluster_0

Genes (100): SERPINB2, WFDC5, CTNNBIP1, SH3RF2, C1orf116, TMEM154, TMEM54, EVPL, C19orf33, CDH1, GRHL3, HSPB1, DSG1, TNS4, KRT80, COL7A1, RAB25, DHCR7, POU2F3, PLA2G4F, CLDN4, FXYD3, NECTIN4, JUP, DUOX1, INAVA, KLK8, BNIPL, PKP3, IRF6, CA12, KRT14, UBC, DSC3, GRHL1, IRX3, RHOD, DDR1, TMEM45A, ABCA12, ALDH3B2, GJB3, DHCR24, EHF, ESRP1, DMKN, PROM2, SACK1B, CLCA2, SULT2B1, TRIM29, KLK11, IL1RN, ST14, CDC42BPG, ZNF750, SERINC2, CERS3, TMEM40, S100A14, RAPGEFL1, PKP1, KCTD1, H2AC6, NECTIN1, IFFO2, PARD6G, SACK1H, TMEM134, CCL27, GJA1, NHSL3, PPP1R14C, MAL2, POU3F1, NDFIP2, IL20RB, SDC1, DEGS2, PDZK1IP1, SLC2A1, ZNF185, CASZ1, IMPA2, SERPINB5, TP63, DSP, PALMD, SPINT2, S100A16, LAD1, DBI, CLTB, DUOXA1, KRT5, LYPD3, CLDN1, PERP, SPINT1, MFAP3L
Column: PATH-265-274-s002.docx-6-Cluster_1

Genes (95): ACP5, HLA-DMB, HLA-DRA, ARPC1B, ITGAX, BIN2, ADA2, TNF, SLA2, HLA-DQA1, IGSF6, HLA-DPA1, AIF1, C1QA, IKZF3, TYROBP, SYK, SNX20, LY96, LY9, C1QC, CPVL, BID, CD74, EVI2A, AOAH, SELPLG, IFI30, PARP15, COTL1, THEMIS2, RNF130, C1orf162, LYZ, TMSB4X, CTSS, TIGIT, IRF8, ITGA4, FOLR2, CALHM6, MAN2B1, ITK, NPL, PLD3, RNASET2, HLA-DPB1, LAPTM5, C1QB, PTPRE, CIITA, PLA2G7, ITGB2, FPR3, MPEG1, PSAP, CYTIP, GPR174, HCST, SLC15A3, ST8SIA4, CTSH, LIPA, CYBB, B2M, CHIT1, CTSZ, SRGN, HLA-DRB1, SLA, GZMB, FTH1, NAIP, CD37, CORO1A, HLA-DRB5, MPP1, CYBA, CTSD, MS4A7, JAML, FTL, ACSL5, CD68, HLA-DMA, CXCR4, WDFY4, LGMN, PARVG, FCER1G, RHOF, CST3, PTGDS, LST1, PSTPIP1
Column: PATH-265-274-s002.docx-6-Cluster_2

Genes (86): TCF7, TNF, RASAL3, FXYD5, SKAP1, AGAP2, CD6, PTPN7, JAK3, BIN2, CD96, ARHGAP45, IL2RG, IL2RB, ITK, FYB1, IL10RA, KLRK1, PFN1, CD3G, CD27, GPR174, CDC42SE2, IDO1, TMC8, CCL19, PTPRC, IL7R, LCP1, DENND2D, NELL2, SELL, CD37, CD3E, RAC2, CXCL9, TRAF3IP3, HLA-F, ARHGEF1, NCOR2, ACAP1, UBA52, ZAP70, SEPTIN1, CCL5, IRF1, TAPBP, AKNA, RHOH, CCR7, CD3D, CD52, MMP9, TBC1D10C, CLEC2D, COTL1, CDC42SE1, LCK, CSK, CD53, UBD, IKZF1, EVL, ACTB, CD28, SPOCK2, VOPP1, GBP5, LTB, WIPF1, STK17B, ARHGDIB, CYTIP, RIPOR2, TRAF1, DGKA, B2M, CORO1A, LAT, CXCR4, IL32, IKZF3, LIMD2, TMSB4X, LAPTM5, BIRC3
Column: PATH-265-274-s002.docx-6-Cluster_3

Genes (100): VIM, ID1, CCDC3, FCGRT, LIMS2, TNS1, IL6ST, ADIRF, CALD1, TNXB, TGFBR2, CXCL12, C1R, TAGLN, NUCB1, IFITM2, CXCL14, SLIT3, APOD, CST3, GGT5, STING1, ENG, PLVAP, ZFP36L2, IGFBP5, IGFBP4, CFH, MCAM, PHLDB2, SLC29A1, NPDC1, CYBRD1, C1S, MRTFB, STOM, EPAS1, ID3, VWF, ZCCHC24, ADCY4, C3, BCAM, NFE2L1, ZMIZ1, KCTD12, FBN1, IGFBP7, CCDC80, SERPING1, LRP1, TPSB2, C8orf33, TNS2, GSN, TPM2, STMN2, FBLN2, S100A6, OLFM1, SPARCL1, CD34, AQP1, SELENOM, MGP, IGFBP3, PECAM1, TIMP3, CLU, FBLN1, LAMA4, PIK3R1, RHOB, FBLN5, SVEP1, HSPG2, LTBP3, NRP1, ACTA2, STAB1, ACKR1, FKBP9, RNASE1, FSTL1, SELENOP, DPYSL2, DPT, MMP2, FLNA, RAMP3, A2M, CAVIN1, ZFP36L1, EHD2, IFITM3, MYL9, LIFR, PLXND1, NET1, MFGE8
Column: PATH-265-274-s002.docx-6-Cluster_4

Genes (100): PTTG1IP, WIPI1, GPR161, CHMP1B, TIMP2, MYO10, LMLN, BRI3, TBC1D16, RAB5B, ZNF749, ACP5, LAMA1, HSD17B1, SLC16A6, EMP3, RAB27A, QPRT, SLC39A6, IFI6, RAB7A, NSG1, BSG, CSTB, ABR, HMG20B, CTNNB1, BIRC7, HSP90AA1, SEMA6A, SLC7A5, PHACTR1, GSTO1, SLC24A5, TRPM1, BAAT, TSPAN10, LGALS3, MIA, EIF4A3, RAB17, MFSD12, SNCA, GPAT4, MAGEC2, MLPH, BACE2, SHTN1, AP2M1, RAB32, CABLES1, RAP1GAP, ITPKB, EMP1, LGALS3BP, SDCBP, GSTP1, MLANA, FNDC10, MCF2L, TYRP1, CD63, KPNA2, CCN3, PMEL, CDK2, FMN1, PRKD3, BAMBI, GPM6A, TRPV2, S100B, UPP1, VAT1, TTYH3, QPCT, UBB, NICOL1, ANXA5, L1CAM, HSPA8, DNAJA4, CYB561A3, ATP1A1, KIT, IGSF3, NEDD4L, GPR137B, SCD, TYR, CAPN3, PKDCC, SCARB1, ST6GALNAC2, GMPR, IGFBP7, ATOX1, BZW2, TBC1D7, ANKRD37
Column: PATH-265-274-s002.docx-6-Cluster_5

Genes (100): FN1, UBC, C1QC, TAPBP, DCN, CTSZ, HLA-C, USF2, FLNA, HLA-F, C1QB, TMEM259, AHNAK, HLA-A, PFN1, PABPC1, TAP1, MACF1, FTL, YPEL3, DDX5, CAVIN1, PSAP, ARPC1B, PCBP1, EDF1, C1R, SRSF5, STAT1, CIRBP, COL6A3, ARPC3, PTGDS, HNRNPA3, HSPA8, UBA52, RBM3, EEF1B2, HLA-DRA, FBN1, TYROBP, ACTR3, H1-4, CD99, CTBP1, EEF2, LYZ, LAPTM5, HLA-DPA1, PLEC, FCGRT, FLII, HLA-E, HMGB1, FTH1, DRAP1, HLA-DMA, CST3, HNRNPUL1, CD74, RNASE1, HLA-DRB1, PCBP2, GABARAP, DDX17, ACTB, VIM, SLC25A3, MYH9, TLE5, IL32, ARHGDIA, IGFBP7, FKBP8, HNRNPDL, PTPRC, CLIC1, ZFP36L1, NOP53, RNF213, IRF1, TNC, TRIM22, CCL19, IFITM2, HLA-DPB1, DDX39B, LAMTOR4, SYNE2, PARP14, ATN1, ARPC5, MED13L, COL6A2, GNAS, RACK1, SNRNP70, TMSB4X, B2M, WNK1
Column: PATH-265-274-s002.docx-7-Cluster_0

Genes (100): H3-3B, S100A6, C1QC, TYROBP, HNRNPUL1, COL1A2, LYZ, SRSF11, CIRBP, AEBP1, AHNAK, GPX4, ZFP36L2, MMP2, IQGAP1, FTL, FBN1, CAVIN1, CTSZ, DDX17, PRRC2B, CTSD, COL6A1, HLA-DMA, CTSB, LMNA, C1QB, AQP1, ARPC4, QKI, KRT2, FTH1, BRI3, COL1A1, TYMP, UBC, DCN, PSAP, COL6A3, MCL1, HLA-DPA1, DDX5, ANXA2, TAGLN2, IGFBP7, COL3A1, SERF2, HSP90AB1, SPARC, SLC2A4RG, PLEC, ZFP36L1, TMSB4X, EEF2, LAPTM5, NONO, CD81, RNF213, MAF, S100A4, EIF4A1, CD63, CD99, CST3, ACTB, GABARAP, LGALS1, SRRM2, TIMP2, CXCL14, FCGRT, IFITM3, FN1, HLA-DRA, S100A10, PTGDS, B2M, SQSTM1, VIM, PLXNB2, HLA-DPB1, GSN, HNRNPA2B1, RNASE1, COL6A2, IL32, CCNI, C1R, TNC, CCL19, CD74, PARP14, FLNA, POLR2L, HNRNPDL, RSRP1, MMP14, IFITM2, HLA-DRB1, CD44
Column: PATH-265-274-s002.docx-7-Cluster_1

Genes (100): LMNA, S100A10, TYRP1, GJA1, AQP3, S100A8, C19orf33, EMP3, MIF, IFI6, COX6B1, ATP5F1B, S100A2, CTSB, GIPC1, IFI27, NDUFA13, SAT1, KRT6B, DSP, CTNND1, GNB1, CD63, LGALS3, DST, SERBP1, S100A11, PA2G4, MT2A, EEF2, TMED2, FABP5, COX6A1, GLUL, VDAC1, CAPG, NUCLEOLIN, ANXA2, SDC1, APOE, COX7C, S100A6, CHCHD2, TIMP2, HSPB1, LY6D, KRT14, MYC, PMEL, CTNNB1, RAB25, LGALS3BP, VAT1, WARS1, BCL2L2, GUK1, GSTP1, TRIM29, EIF4A1, NSG1, S100A14, GJB2, SLC2A1, RBM3, S100A7, COX5B, RAB5B, BRI3, FXYD3, MARCKS, UBB, S100A9, TXN, S100A1, PEBP1, MFSD12, KRTDAP, NONO, KLK8, AP2S1, TSPO, PERP, NECTIN1, ILF3, HMG20B, KRT10, ECM1, HSP90AA1, LAD1, KRT16, ENO1, CSTB, NME2, PKP3, KRT5, SLC25A3, MICOS10, EMP1, EIF1, BSG
Column: PATH-265-274-s002.docx-7-Cluster_2

Genes (99): SLC2A1, NSG1, S100A7, SBSN, TMEM45A, PKP3, LGALSL, KRTDAP, KRT5, TRIM29, CSTA, KLF4, TYRP1, SLURP1, RAB25, ARLN, KLK5, TSPO, C19orf33, AQP3, MFSD12, METRNL, GIPC1, CALML5, RTN4, ELL2, PGAM1, FXYD3, CLTB, HOPX, PTGS1, LYPD3, LCE1C, NCCRP1, RAB5A, KRT1, LCE2C, CTNNBIP1, CRCT1, CDSN, KRT14, LCE1B, S100A8, CST6, KRT10, PKP1, PERP, GJB2, LY6D, CTNND1, S100A9, IVL, AP2S1, TUBA4A, VAT1, KRT2, CNFN, JUP, KRT16, LRP10, FLG2, NECTIN1, SDC1, CSTB, IFI27, AZGP1, HSPB1, KPLCE, ASPRV1, LAMP1, DBI, DSP, DMKN, S100A14, FABP5, GJA1, DSG1, KPRP, IFFO2, GLTP, RNH1, LAD1, KRT6B, S100A2, CNOT12, FLG, SPRR2G, KLK8, PMEL, BICD2, PPDPF, BCL2L2, MINK1, ECM1, ATP5PD, KLK7, CASP14, DYNLL1, MYC
Column: PATH-265-274-s002.docx-7-Cluster_3

Genes (100): ARHGDIA, ASPH, SNCA, H2AZ2, PNRC2, RAB1A, RANBP2, COL17A1, TRIM8, PARP6, MAF, DIDO1, LRPAP1, MBP, DCTD, MAPRE1, DNAJA1, COL6A3, PTGDS, COL6A2, GRN, POSTN, RAB11FIP3, BGN, SNX5, PML, ERCC1, TSPAN14, ACSL3, CHD4, SLC2A1, GYS1, FAM133B, NUCLEOLIN, ALG3, COL1A1, CFAP97, MMP14, FMN1, SHTN1, TBC1D2B, MID1IP1, GPNMB, CELSR1, UBR3, FASTK, COL3A1, COL6A1, EFTUD2, ANXA1, FTH1, MFN1, EML4, FOXK1, ORC5, LUC7L3, CCT5, ITGB4, MOB3B, HSPB1, TYR, UBA2, MIMS2, S100A2, DTX4, UBQLN4, COL27A1, COL1A2, GTF2I, C1orf52, MYO10, LRCH4, PCBP1, TMEM168, DDX23, PTK6, PLXNB1, DPP9, ARF4, WASF2, FLNA, DUSP7, APP, HTRA1, LTB4R, COPA, IFI44, RNFT1, PTPN1, AP4B1, SPARC, FTL, ARHGEF40, FKBP9, TRIP6, CD74, XIAP, CDC42BPA, PPM1F, LPCAT1
Column: PATH-265-274-s002.docx-8-Cluster_0

Genes (99): LCE1C, SPRR2D, KLK8, AKTIP, VMP1, RPIA, PSORS1C2, XKRX, STUB1, SPINK5, RORA, PTGER3, ATG13, TMEM40, IRAK1, C6orf132, SLC37A2, SPRR2G, UNG, CENPT, IDS, LCE5A, ELOVL7, LCE1D, LCE2C, GAS6, FLG, ATP6V1C2, CST6, CA6, TMEM45B, FCHSD1, AZGP1, KRTDAP, UBC, SLC7A6, STAC2, PSMD8, C5orf46, TTC39B, CRCT1, RAB10, KRT23, IGHMBP2, RNF225, BSPRY, LCE6A, BEX3, KDM5B, SPRR1B, LCE3D, SPNS2, TNS1, SPINT1, KLK7, GJB3, ECM1, CDC34, SMPD3, DUSP14, EPS8L1, FLG2, LGALS7, LCE3E, POU2F3, ADAP2, ASPRV1, YOD1, FURIN, SPRR5, PPL, SERPINA12, HOMER2, NCCRP1, MAPKAPK3, TGM1, LCE2B, CTNNBIP1, ALOX12B, YPEL3, CUL3, TGM3, SPRR2B, KLK5, PAQR7, GSK3A, IL36RN, KPLCE, LCE1B, ABHD12B, HPGD, RUFY3, SLURP1, FOXO3, PI3, H1-0, CALCOCO1, KRT2, ATG9B
Column: PATH-265-274-s002.docx-8-Cluster_1

Paper: PMC11794982
